Paper: PMC6713386
Gene lists read by software from the paper's tables and supplementary files (Rummagene). Names were converted to human gene symbols, whatever the organism studied; row order is not kept.

Column: pone.0221477.s001.docx-0-
Caption: 1A–1C. OSM mRNA expression positively correlated with macrophage markers and negatively with SMC markers (**S1 Table**)  Correlation between OSM and genes of interest in plaques.Pearson correlation analyses were calculated from n = 127 human plaque microarrays, p-values are corrected for multiple comparisons according to the Bonferroni method. *p<0.05, **p<0.01, ***p<0.001, ****p<0.0001. Correlation considered weak if r < 0.3 moderate if 0.3 < r < 0.5 and strong if r > 0.5.(DOCX)  Click here for additional data file
Genes (34): BCL2, BMP4, CCL2, CCL5, CD163, CD27, CD28, CD36, CD4, CD40, CD69, CD80, CD83, CD86, CD8A, FABP4, IGF1, IL10, IL2, IL4, IL5, IL6, IL9, ITGAE, ITGAL, MMP9, PDGFA, PDGFB, PDGFC, PDGFD, TGFA, TGFB1, TIMP1, TNFRSF9

Column: pone.0221477.s001.docx-0-Gene_symbol
Genes (51): ACTA2, BCL2, BMP4, CASP3, CASP7, CASP9, CCL2, CCL5, CD163, CD27, CD28, CD36, CD3D, CD4, CD40, CD69, CD80, CD83, CD86, CD8A, FABP4, IFNG, IGF1, IL10, IL1B, IL4, IL5, IL6, IL9, ITGAE, ITGAL, ITGAM, ITGAX, LY75, MMP9, MYH11, MYOCD, NFKB1, PDGFA, PDGFB, PDGFC, PDGFD, PECAM1, PTPRC, SMTN, TAGLN, TGFA, TGFB1, TIMP1, TNFRSF9, VWF
